Paper: PMC7611698
Gene lists read by software from the paper's tables and supplementary files (Rummagene). Names were converted to human gene symbols, whatever the organism studied; row order is not kept.

Column: v1.xml-Table_3-Unnamed_0
Genes (9): ANGPT1, CRP, CSF3, CXCL10, MMP10, MMP8, PCSK5, PCSK7, VEGFA
